Paper: PMC4145231
Source: Rummagene, which extracts columns of genes from supplementary tables. Genes are given as human symbols even where the study used another organism, and not in the table's order.

Column: 13059_2014_428_MOESM2_ESM.xls-primers_validation_sequencing-Mutation_loci
Genes (289): ABCC9, ABL1, ACAD8, ADAMDEC1, ADAMTS17, ADAMTS18, ADGRV1, AGO4, AKAP6, AKT2, ANKRD11, ANTXR1, AQP7, ARL6IP1, ASB2, ATAD3A, ATF7, ATF7IP, ATG16L1, ATG2B, ATP1A2, ATP2C2, ATXN2L, AXL, B4GALNT3, BLTP1, BMP7, BRME1, C16orf89, C22orf42, CACNA2D4, CACNG1, CAMK2A, CAP2, CASP10, CASTOR1, CCDC73, CCDC80, CCDC90B, CCNJL, CDC73, CDCA8, CDH12, CDHR2, CECR2, CELSR2, CEP112, CEP20, CHMP6, CHPT1, CLDN19, CLEC2L, CLIP1, CLPTM1L, COL12A1, COL13A1, COL23A1, COL4A3, COL5A1, COL6A1, CORO6, CPAMD8, CYP4F12, CYP4F2, DBNL, DCHS1, DCK, DHX58, DNAH11, DNAH5, DNAH9, DNAJC15, DOCK1, DOCK5, DRICH1, DSTYK, DYNC1H1, ECE2, ECPAS, ELMO1, ELN, ELOVL2, ENGASE, ENTPD7, EPB42, EPCAM, EPHA1, EXT1, FADS6, FAM120B, FAM209B, FAT4, FBLN2, FBN2, FER1L5, FERMT1, FHIT, FILIP1, FLII, FOXK2, FRS2, GABRA5, GCC1, GPC4, GPRC5C, GRID2, GSS, HAPLN4, HDAC9, HEXB, HRNR, INTS10, INTS7, IQSEC2, ITCH, ITFG2, ITGA7, ITPR2, ITPR3, ITPRID1, JADE2, JAG1, KCNH8, KCNJ12, KCNQ4, KCNT1, KIF1A, KIF25, KIR2DS4, KLHL32, KRT6B, LAMA3, LAMB4, LANCL2, LARGE1, LCT, LDB3, LENG8, LIF, LIN7A, LINGO4, LPL, LRP8, LRRK1, LZIC, MADCAM1, MAPDA, MAPK8IP3, MASP2, MFSD2B, MMP15, MNT, MON1B, MPDZ, MPO, MSH3, MTA1, MTRR, MUC16, MUC2, MUC4, MUC6, MYO6, NAPRT, NBEA, NCOA2, NCOA3, NCOA6, NGB, NKX2-1, NLGN3, NPHP4, NR1H2, NR4A2, NTAQ1, NXPE2, OR13G1, OR4A16, OR4C13, OR4C3, OR51B5, OR52I2, OR5AR1, OR5M11, OR8U1, OTOP2, OVGP1, PABPC3, PALLD, PCDH7, PDCD1, PDE1A, PDE4DIP, PDGFB, PDSS1, PFKP, PHGR1, PIK3AP1, PKD1L1, PLA2G4E, POMZP3, PPFIBP2, PRAMEF2, PRB4, PRMT2IP, PROSER1, PROZ, PRSS12, PZP, RALGAPA2, RAP1A, RBM5, RBMX, RCBTB2, RFX7, RHEX, RNASE2, RNF157, ROBO1, ROBO2, RPH3AL, RPL10, RRAD, RTL5, S100PBP, SCAPER, SEC14L4, SEC16B, SEC22B, SETDB1, SEZ6L2, SIRAL1, SLC10A1, SLC10A3, SLC22A2, SLC28A3, SLC37A3, SLC38A8, SMCR8, SNRNP200, SORCS2, SP1, SPTA1, SPTBN1, SREBF1, STAC2, STK4, SYT7, TAF1, TASOR2, TBC1D16, TBC1D17, TBL1X, TCF20, TECTB, TGFBR2, TGM3, TIA1, TINF2, TLE2, TMEM132D, TMEM165, TNC, TNFRSF1A, TNIK, TNS4, TOP1MT, TOPAZ1, TP53, TP73, TPM1, TSHR, TTN, TTYH2, TXNL4A, UBAP2, UGT1A8, UGT2B11, USH1C, VWCE, WNT7A, WWP2, XIAP, ZBTB8A, ZMYM3, ZNF282, ZNF423, ZNF600, ZNF74

Column: 13059_2014_428_MOESM1_ESM.pdf-6-Unnamed_1
Genes (22): ATG16L1, B4GALNT3, CACNA2D2, CAMK2A, CASP10, CCDC80, CDH1, DOCK5, DSTYK, FILIP1, ITPR2, LINGO4, LZIC, MPDZ, MYO6, NR4A2, RRAD, SCAPER, SETDB1, TNC, TTN, VWCE

Column: 13059_2014_428_MOESM1_ESM.pdf-7-Unnamed_1
Genes (7): BMP7, FERMT1, HAPLN4, NLGN3, TAF1, TGM3, TP53

Column: 13059_2014_428_MOESM1_ESM.pdf-8-Unnamed_0
Genes (8): ATP2C2, CECR2, DYNC1H1, PRSS12, ROBO2, SEZ6L2, TMEM165, ZNF423

Column: 13059_2014_428_MOESM1_ESM.pdf-10-Unnamed_1
Genes (22): ABCC9, ABL1, BLTP1, CAP2, CDH12, COL12A1, DNAH9, DOCK1, FAT4, FBN2, GABRA5, INTS10, LRRC43, MAPDA, MMP15, NBEA, PCDH7, PLA2G4E, PZP, SIRAL1, SLC22A2, UBAP2
